Paper: PMC4412910
Gene lists read by software from the paper's tables and supplementary files (Rummagene). Names were converted to human gene symbols, whatever the organism studied; row order is not kept.

Column: mmc1.docx-0-Unnamed_1
Caption: Supplementary Table S1Supplementary materials
Genes (31): SPARC LTBP1 VCAN FBN2 MFAP5 HSPG2 FCN2 ELN LOXL1 LTBP2 AGRN ACAN TNXB MFAP1 FBLN2 EMILIN1 THBS2 TNC FMOD MFAP2 SPP1 LOXL3 LOXL2 DCN LOX FBLN5 FN1 BGN FBLN1 FBN1 VTN

Column: mmc1.docx-1-Unnamed_1
Caption: Supplementary Table S1Supplementary materials
Genes (47): SPRR2D LOXL1 S100A7 TGM1 SPRR2A S100A11 FLG TGM3 LCE1B SPRR2G KRT10 PKP1 LOX TCHH LCE1F DST KRT1 JUP DSG4 LCE1C DSG2 ITGA6 TCHHL1 HRNR CLDN1 S100A10 CST1 DSP LCE1D DSC2 KRT5 LCE1A ITGB6 IVL DSG1 TGM2 LCE1E SPRR1A KRT2 RPTN SPRR2B DSC3 PLEC KRT15 DSG3 KRT14 DSC1

Column: mmc1.docx-2-Unnamed_1
Caption: Supplementary Table S1Supplementary materials
Genes (34): KRT36 CDSN KRT71 KRT86 DSG1 DSC3 DSC1 KRT34 KRT26 KRT31 KRT40 KRT33B KRT25 PKP1 KRT81 KRT32 DSC2 KRT85 DSG4 JUP KRT28 KRT73 KRT35 KRT37 KRT83 KRT39 DSP KRT74 DSG3 KRT27 DSG2 KRT33A KRT38 KRT72

Column: mmc1.docx-4-Unnamed_1
Caption: Supplementary Table S1Supplementary materials
Genes (39): KRT19 SYNM VIM SPARC GJA3 OCLN CRYBB2 NES CRYBA4 FN1 TJP1 ACTG1 CDH1 NHS CRYBB1 KRT8 GFAP CRYGA NID1 CDH2 MFAP5 ACTB CLDN1 FBN1 GJA8 CRYGD GJA1 CRYAB LAMA1 BFSP1 BFSP2 CRYAA KRT18 CRYBB3 CRYGB CRYGN CRYBA2 CTNNB1 CRYGC

Column: mmc1.docx-5-Unnamed_1
Caption: Supplementary Table S1Supplementary materials
Genes (24): VIT FGG COL2A1 TTR ALB MFAP2 GPX3 NID1 FN1 HP SERPINA3 FBLN2 OPTC TF PTGDS SERPINA1 RBP3 VCAN HPX FBLN1 AHSG APOA1 SERPINF1 FBN1

Column: mmc1.docx-6-Unnamed_1
Caption: Supplementary Table S1Supplementary materials
Genes (33): BGN KERA KRT5 KRT4 DCN KRT13 CAPZA2 KRT6A KRT16 ENO1 TPM4 COL2A1 KRT9 TUBA1C KRT12 KRT1 GSN KRT2 TPM3 TKT THBS4 KRT14 KRT6B KRT3 KRT7 LUM ALDH3A1 ACTB VIM ALDH1A1 GAPDH PCOLCE KRT10
